Paper: PMC11144257
Gene lists read by software from the paper's tables and supplementary files (Rummagene). Names were converted to human gene symbols, whatever the organism studied; row order is not kept.

Column: 41419_2024_Article_6774.nxml-Table_2-Gene_symbol
Genes (7): COASY, COQ10B, ECI1, LAMC1, MECR, SLC22A4, SLC25A4

Column: 41419_2024_6774_MOESM1_ESM.pdf-0-Unnamed_1
Genes (40): ACADSB, ACSM3, ADCK5, AIFM3, AMT, ANGEL2, ATXN2, BNIP3L, CA5B, CARS2, COQ10B, COX6B2, CPT1B, CRAT, CRY1, CYP24A1, ECHDC3, ELAC2, FASN, FOXRED1, GPX4, KGD4, LONP1, MCU, MRPL39, MRPS5, OBSCN, PABPC5, POLRMT, QTRT1, RAB11FIP5, RPS14, SARS2, SLC25A11, SLC25A4, SPATA20, TARS2, TFAM, UQCRC1, VARS2

Column: 41419_2024_6774_MOESM1_ESM.pdf-1-OBSCN
Genes (41): AARS2, ABCF2, AGXT, ATAD3B, ATPAF2, CPS1, DCXR, DDX28, DHRSX, EARS2, ECHDC2, ETFA, FAHD2A, FASN, FDXR, FPGS, GAPDH, HAGH, LAMC1, LDHD, LIAS, LONP1, MCEE, MECR, MRPL51, MSRA, MTHFD1, MTX1, NLRX1, NUCB2, OXNAD1, PACSIN2, PINK1, REXO2, RHOT1, SARDH, SIRT3, SLC22A4, TMEM205, TPI1, WDR81

Column: 41419_2024_6774_MOESM1_ESM.pdf-2-PTPMT1
Genes (9): BCAT2, COX7A2L, NEU4, NIT1, OBSCN, OPA1, PNPT1, SLC16A11, TCHP

Column: 41419_2024_6774_MOESM1_ESM.pdf-3-Unnamed_1
Genes (42): ABCA13, ABCB9, ACADL, ACSL1, ACSM5, COA3, COA8, COASY, DAAM2, DHTKD1, DLAT, DNM1L, ECI1, EEFSEC, FASN, GATM, GFM1, GLDC, GLYCTK, GPAM, HIBADH, HSD17B4, IKZF5, IMMP2L, MMADHC, MRPL14, MRPS22, MRRF, MTCP1, NCOA4, OPA1, PC, PDSS2, PI4KA, RHOT2, SLC22A4, SLC25A3, SLIRP, STARD7, SUOX, TTC19, UCP1

Column: 41419_2024_6774_MOESM1_ESM.pdf-4-OXNAD1
Genes (41): ABCB9, ACSL1, BDH1, BLTP2, CARS2, CROT, CYP11A1, DDAH1, DHCR24, ECH1, EMC2, FAM162A, GATC, GDAP1, GFM1, GLOD4, LAMC1, LRPPRC, LYRM1, MAOB, MCU, MECR, METAP1D, MGST3, MRPS27, MRPS5, NDUFAF4, NLN, NMNAT3, NT5DC3, PACSIN2, PCCA, PREPL, QRSL1, RDH13, SFXN3, SLC25A12, SPG7, TIMMDC1, TRAP1, TXNRD1

Column: 41419_2024_6774_MOESM1_ESM.pdf-5-RP11-60I3_4
Genes (43): ABCA13, ABHD10, ACADM, ACOT13, AIFM2, AK2, ALDH7A1, C15orf40, COX20, CPOX, DLAT, DNAJA3, ECI1, EPHX2, GSTK1, KIF1B, LIPT1, LYRM4, MAOB, METTL15, MRPL11, MRPL39, MRPS5, MRRF, MTO1, MUTYH, NDUFA2, NDUFAF7, NFS1, NNT, OBSCN, PCK2, PDHB, PNPLA8, PPOX, RAB24, RPS15A, SAMM50, SLC25A20, SSBP1, SUGCT, TEFM, TYSND1

Column: 41419_2024_6774_MOESM1_ESM.pdf-6-SND1
Genes (14): ACAD9, C15orf61, C8orf82, COX15, EARS2, FABP1, IFI27, MPC1, MTCH1, NDUFAF5, RMDN3, RPS15A, SLC25A16, SLC25A28
